Paper: PMC12318238
Gene lists read by software from the paper's tables and supplementary files (Rummagene). Names were converted to human gene symbols, whatever the organism studied; row order is not kept.

Column: pnas.2506673122.sapp.pdf-3-Unnamed_4
Genes (7): TBX21, IL2, IL4, IL17A, IFNG, TNF, FOXP3
